Paper: PMC12775820
Source: Rummagene, which extracts columns of genes from supplementary tables. Genes are given as human symbols even where the study used another organism, and not in the table's order.

Column: thnov16p2829s1.pdf-9-CD74
Genes (15): HLA-DRB1 SELL HVCN1 ETS1 NIBAN3 PAX5 BANK1 HLA-DMB RIPOR2 HLA-DQB1 IRF8 FCMR HLA-DQA1 RPS27 PTPRC

Column: thnov16p2829s1.pdf-9-XBP1
Genes (13): PRDM1 PIM2 TENT5C PDIA4 MANF PABPC4 SEC11C ABCG1 DNAJB9 MZB1 HDLBP HERPUD1 SDC1

Column: thnov16p2829s1.pdf-10-REL
Genes (13): FCRL1 SP110 RASGRP2 RPS23 BIRC3 TXNIP RPLP2 HLA-DRB5 LTB SMAP2 RPL39 SP100 RPS21

Column: thnov16p2829s1.pdf-10-SSR3
Genes (14): SELENOS HYOU1 FKBP11 CREB3L2 SEL1L FNDC3B FKBP2 NUCB2 ITM2C PDIA6 RPN2 CCPG1 PGC PRDX4

Column: thnov16p2829s1.pdf-11-BCL11A
Genes (15): CIITA SWAP70 RPL10A RPL11 RPS20 RCSD1 TRIM22 NAP1L1 RPS3A RPL32 KLF2 ARHGDIB RPL9 PLEKHA2 STK17B

Column: thnov16p2829s1.pdf-11-TNFRSF17
Genes (15): TRAM1 CLPTM1L DNAJC1 SEC61B CALR ELL2 TMEM258 SPCS1 SPCS2 SPCS3 UBE2J1 CRELD2 CANX CKAP4 TXNDC11

Column: thnov16p2829s1.pdf-12-RPL19
Genes (14): FOXP1 P2RX5 RALGPS2 RPS27A PTMA RPL12 RPL30 RPSA PRKCB ACTB LCP1 MTPN SH3BGRL3 CYBB

Column: thnov16p2829s1.pdf-12-TMED9
Genes (14): MYDGF RPN1 KDELR1 CD63 TMEM59 SPATS2 SRPRA P4HB DNAJC3 DUSP5 SELENOK ERLEC1 ITGA6 HM13

Column: thnov16p2829s1.pdf-13-RPS6
Genes (15): RPS12 IFI16 YWHAZ RPL34 ACTR2 ADD3 CORO1A LYN RPL31 RPL37 RPL22 RPS11 RPS26 RPL38 SEPTIN7

Column: thnov16p2829s1.pdf-13-LMAN1
Genes (14): GLCCI1 SLC1A4 IL6ST SRPRB TXNDC15 NT5DC2 TMED10 PPIB ERN1 ADA2 SDF2L1 PDK1 MANEA PSAP

Column: thnov16p2829s1.pdf-14-ZFAS1
Genes (8): RPS29 RPS3 RPL13 CD24 TRAF5 RPL23 LBH RPS18

Column: thnov16p2829s1.pdf-14-PEA15
Genes (5): PXK PTPN12 ITGB2 SKAP2 CLEC2D

Column: thnov16p2829s1.pdf-14-ACADVL
Genes (8): INSR GSTP1 SEC61G JSRP1 KDELR2 SPAG4 OS9 FNDC3A
